Paper: PMC10801318
Source: Rummagene, which extracts columns of genes from supplementary tables. Genes are given as human symbols even where the study used another organism, and not in the table's order.

Column: main.nxml-Table_1-Genes
Genes (12): GAPDH, IL6, SCX, TNMD, TRIM11, TRIM16, TRIM21, TRIM27, TRIM54, TRIM55, TRIM63, TRIM71
